Paper: PMC10187438 (part 1 of 3)
Gene lists read by software from the paper's tables and supplementary files (Rummagene). Names were converted to human gene symbols, whatever the organism studied; row order is not kept.

Column: media-1.xlsx-S7_Sex-combined_DMRs-ENSEMBL
Caption: race/ethnicity, birthweight, gestational age, and age of blood collection were obtained from the CBP (**Supplemental Tables S1**)
Genes (33): RAB3IL1, SIPA1L1, DNAAF3, PIK3R2, FAM131A, OBSCN, HJURP, CD9, DNAH5, OR5H15, NCR2, RRM2, MPPED1, ZNF735, SLC1A3, FLT4, FOXD4L5, OR1F1, B3GAT1, SPRY4, TBC1D28, ARHGEF38, RGMA, NPR2, EXOC1, CCDC171, SELENOO, TPGS1, PIK3CA, CDH22, TMEM44, GALNT2, CCDC8

Column: media-1.xlsx-S7_Sex-combined_DMRs-geneSymbol; media-1.xlsx-S12_Sex-combined_Replication-geneSymbol; media-1.xlsx-S20_Sex-combined_DSvTD-geneSymbol
Caption: race/ethnicity, birthweight, gestational age, and age of blood collection were obtained from the CBP (**Supplemental Tables S1**)
Genes (34): CCDC8, DNAH5, RAB3IL1, NBL1, PIK3R2, FOXD4L5, OR5H15, TBC1D28, OBSCN, FAM131A, CCDC171, ZNF735, B3GAT1, PIK3CA, DNAAF3, SPRY4, CD9, NCR2, ARHGEF38, SIPA1L1, FLT4, SLC1A3, GALNT2, HJURP, OR1F1, RGMA, TPGS1, EXOC1, CDH22, NPR2, MPPED1, SELENOO, TMEM44, RRM2

Column: media-1.xlsx-S8_Females_Only_DMRs-ENSEMBL; media-1.xlsx-S8_Females_Only_DMRs-geneSymbol; media-1.xlsx-S13_Females_Only_Replication-geneSymbol; media-1.xlsx-S21_FemalesOnly_DSvTD-geneSymbol
Caption: race/ethnicity, birthweight, gestational age, and age of blood collection were obtained from the CBP (**Supplemental Tables S1**)
Genes (231): DPP10, ZNF716, FBN3, TKT, KLK14, NINL, ARMCX4, ZNF516, MTFMT, MAP3K7CL, GCC1, LRP1B, SFMBT2, FUNDC1, MX2, SNX29, TLX3, COL18A1, ZBTB40, SPTLC2, APOBEC1, GSE1, NDUFA10, GTSF1L, JPH3, CLSTN2, ZNF536, GRHL2, AFF2, IRF2, RGPD2, STK10, HOXA3, RRM2, PPP1R12A, ZMAT1, NECAP1, THNSL2, MYO18A, CNKSR2, FRAT2, PTGFRN, GPA33, POLE, PROB1, INPP5A, MRPS22, HAO1, ZMIZ1, TTC7A, TMEM145, MORF4L2, LARGE2, SH3GL3, IGFL1, ZNF217, FOXP2, FAM153A, RRBP1, WDR1, PRKG1, B4GALT5, CNOT1, MOB2, TGFBR3, SUFU, CROCC2, NEXMIF, XRCC5, RFPL2, TAMALIN, ATG16L2, SLC43A1, OR11H1, SLC37A1, TDRD12, UBE2E2, GGT7, TFEB, ATXN1, TCTN1, SPOCK3, MCM3, PDE4D, ANK2, MYO7B, DGKQ, PDCD10, PLAAT5, STAG2, S100A7A, ZAN, CD5, GTPBP1, LAMA5, FIS1, TENM4, RAP1GAP2, CEP295NL, CDH22, NFATC1, RPS6KA2, MFGE8, ADAP1, OBP2B, DUSP9, MARK4, RTN1, LMO2, ZFAT, RAN, ZNF674, MAP7D2, NR1H2, MYBPC2, PITPNC1, GTF3C1, RB1CC1, MROH2A, STAG3, CCDC171, ZNF280C, FOXR1, CSMD1, ATRX, MUC19, ZNF735, PKNOX1, SACK1A, UGT3A1, CCDC178, PIK3R2, ZIC3, PDLIM3, POLA1, RBPMS, ESR1, SELENOO, SORBS1, KLF8, GJB2, ENO3, BCL9L, A1BG, NRG1, BEX3, CFAP47, ELF4, OR4E1, PCDH19, GNG4, SERINC5, MARCO, NPR2, TFCP2L1, LPCAT2, OTULIN, RDH16, MARCHF8, SMYD3, OBSCN, PARD3, SLC7A11, OTUD5, ABHD17A, GORASP2, MKRN2OS, SPANXN4, ANKRD30A, MYL12B, HJURP, FAM171A2, CTNND2, GALNT2, MATN1, PRDM16, OPCML, TUBA3E, SLC37A3, PIK3C2G, PTGIR, TOP1MT, ARSJ, ANKRD9, DGKK, ARSG, FBXO9, TTC39C, PPP1R14C, ADGRD1, OR5H15, CSF3R, KIF13A, DIDO1, GML, PAK1, UNCX, MSI2, PFKP, TRIM24, SACK1F, SUSD3, ARHGEF37, SDK1, MSN, RGMA, IRX1, SYT1, SIRPB2, NHS, SCAF8, TET2, SMIM10L2B, RGS7, MYLK, EFNA2, OR1F1, ERCC4, NAA10, SPON1, PCDH18, TCERG1L, MGAT5B, GRK3, RBAK-RBAKDN, CLEC9A, SMG5, DCAF8L1, GREM2, NREP, TAFA3

Column: media-1.xlsx-S9_Males_Only_DMRs-ENSEMBL
Caption: race/ethnicity, birthweight, gestational age, and age of blood collection were obtained from the CBP (**Supplemental Tables S1**)
Genes (1743): IGF1R, KLF4, DOK5, CTTNBP2, MMP26, TCF7L2, IZUMO3, ELFN2, ADGRL4, DKK2, TMEM117, ASAP2, SNTB1, GPM6B, TMEM52B, OR2B6, MKRN1, HEPH, NR5A2, CDH5, SMURF1, UBE2E1, ZNF618, IRX6, CFAP221, DHRS7C, TRAM1L1, PTPRT, FLYWCH1, KRT28, DNAI7, CECR2, DRGX, ACVR1, APEH, UNC5C, NPAS2, CLCN2, MRPL27, STRA6, LYPD6, AMPH, SLC22A24, RXFP2, H2BC3, ZNF281, FAM171A1, CGA, EMILIN2, CDK5, ABCG1, OTOF, NBEA, PHF21B, TCERG1L, TCF12, ADAMTS3, CD24, CSMD1, PHOX2B, ACTR3B, RADX, NRXN1, ALK, PTPRC, FOXB2, OOSP3, CACUL1, NDNF, PDE8B, DNAH1, KAZN, RAP1GDS1, LRRC3B, UCMA, SLC29A1, CNTN4, CNDP1, WDR97, CCT8L2, IL2, MC5R, PABPC4L, C2CD4B, CDCP1, PMAIP1, DLG3, A1CF, PCLO, BRINP3, TLR5, SHC3, UNC13C, UBE2D3, GCFC2, DEGS2, ZNF804B, FLVCR2, FBLN1, WWOX, RPS10-NUDT3, ANKRD33, GRIP1, MDGA1, CCDC148, GATA6, CYP4F22, BMP6, PARD3, NPTX2, ZNF527, SCNN1B, GRTP1, CRIPTO3, NFYC, PDGFRA, BRINP1, LNPK, GPR142, CDH2, CTNNA2, PDE4D, FOCAD, OR52W1, ZDHHC2, INPP5A, FRMPD4, RNF130, TG, DCC, STC1, ZFP90, FMR1NB, SLC16A9, SECTM1, SDC3, CBY2, ABLIM1, CNKSR3, DOCK8, CNTN5, CEP112, ZNF385D, DOCK9, ARFGAP1, HYAL2, ABI3BP, ADAMTS4, GNB1, TEAD1, TK1, ROBO1, IQCM, TXNRD1, ZNF836, BCL2L1, TAS1R2, C12orf42, BUB3, PCDH11Y, MGAT4C, CLSTN2, CDH10, SUMF1, BMP7, FYB2, FABP5, CDK5RAP2, DUSP19, PAK5, PI4KA, PABPC5, OR11H6, FAM107B, MBIP, GRIN2B, CDH7, PLCXD2, CTNND2, LRRC59, OTOA, NPFFR2, SMARCA2, COX7B2, PLXDC2, LCN9, ANP32A, CGNL1, ZNF716, ERCC4, GTSF1L, SULF2, DTD1, HSD3B1, GPHN, TRDN, PIWIL2, ACSL3, SETBP1, NALCN, FIRRM, ASTN2, TOP1, TMEM132B, PCDH15, ZBTB7B, CDC42EP4, NRSN1, DCDC2C, CHN1, NKAIN3, LRMDA, MC3R, KCNT2, POU6F2, LY6K, RAB34, SV2C, SDC1, NOVA1, ZBTB2, MSRA, SLC9D1, RASL11A, CDKN2C, KIF4B, OR1D4, HTR1A, GUCA1C, AADACL4, C1orf94, KCNJ18, XKR6, UST, ST3GAL2, NFIA, VCX3A, NLN, SPATA22, RIN2, CST7, RGS17, CXCR4, AP1M1, TNC, DGKG, GPAT3, SLCO2A1, SLC5A7, WSCD1, EBF1, EFNA5, NAP1L3, ZMYM2, KCNA7, TBC1D22A, COL18A1, STATH, C4orf33, THSD4, EGFL7, ENTPD4, SH3BP2, ZNF536, C10orf71, ROBO2, CDH3, LUZP2, NCKAP5, FIGN, HTR1E, DCX, LECT2, CRBN, KLHL4, TBX15, SPSB4, LPO, INSM2, FIBIN, SLITRK1, LDB2, FGL1, PCDH1, KCNH7, STK10, UTP25, ACKR3, LINGO1, DLK1, GALNT13, AFF2, VIPR2, CEMIP, BANF2, EHD1, COL8A1, OPCML, ESRP1, PATJ, HCN1, SPANXN1, KRABD4, CCL20, FSTL5, DDR2, MOCOS, GP2, EDN1, RBP3, SPON1, RXRG, SV2B, TGFB2, SLC26A7, MED30, GNAZ, HGD, KRT84, KLK2, KLF10, ADCY5, SNCAIP, TFEC, GBA3, ZBTB8A, MYOF, LRFN5, CPXCR1, ATRNL1, RALBP1, FAT1, KRT7, PRDM15, CABP7, ERICH1, SLC4A4, TECRL, ACOXL, ANK3, LMBRD1, CXCL12, NELL2, ABCA13, DDX18, ZNF43, GOLGA8S, SP6, SRARP, ERI2, MOGAT1, DNER, PTP4A2, SRRM4, ESR1, MATN2, PLD5, MYO1H, ADAMTS9, SAMD5, MAP3K7, AGXT, TYW2, RTN4R, GRAMD4, KCNIP4, ANKS1B, FBXL7, RUNDC3B, PRKG1, ADRB1, CELSR1, PTPN13, TBC1D5, ACVR2B, FRAS1, RSPO2, CDYL2, XYLT1, ATP6V0A4, PGLYRP2, EIF2AK4, PCP4, HTATIP2, GNB4, EML6, PIK3AP1, UNC13B, HS3ST4, ADGRL3, FAT3, ATP5MC3, MACROD2, SIPA1L2, TMEM135, ACOT11, SIPA1L1, KANK4, RAE1, SRGN, NDST4, CDKAL1, EMCN, FAM131B, PLA2G4D, FZD1, ATXN7L3B, TRPC6, STK32A, ZPLD1, SFRP1, RGS3, RUNX1, MEI1, AKAP13, RIMS2, LRCH3, SNX7, OR4D6, HDAC9, ANXA10, ATP2B4, SPP2, PTEN, NKAIN1, TMEM63C, ERGIC1, MAOB, IL1RAPL1, KLHL14, CACNA2D4, NOM1, ETV5, KIF1B, TP53I11, IL1RAP, KLF8, ZC4H2, NCALD, TMEM163, FGF16, DRD2, DYNC1I1, AGAP1, EPHA2, ST8SIA3, PPP1R2B, PRKCE, PXDNL, BDKRB2, C2CD4C, RYBP, MCF2L, BICDL1, CFAP410, SLCO1A2, TMC7, EVA1A, MFAP3, MGAM, OR4D10, ACO1, MAFB, FGF14, HCN4, PID1, MYT1L, EYS, TLE1, SLC16A10, PGCKA1, ZFP36L1, CYP19A1, EPHA6, TEAD3, MCF2L2, PRKCB, CLDN23, SCUBE1, TRIM2, WFDC10B, VMA22, DFFB, ADAP1, PIWIL1, FARS2, KIAA1671, DSCAM, CDK14, MAP3K15, DKK3, NRP1, INA, CTSE, GRB14, STIMATE-MUSTN1, HS6ST1, ANXA2, ANK2, SPOCK3, SCARB1, HDX, PRICKLE2, IGSF3, MGAT5, JPH1, TSHZ2, CMIP, ANKRD50, CCDC146, LIN9, MON1B, RFX3, NALF1, RNF220, RPH3A, SREBF1, MS4A18, SPIC, SYNJ2BP-COX16, KIF5C, EGR4, CT83, STOX2, TNFRSF10C, ETV6, ERBB4, APBB2, LSP1, RBMS3, DEFB128, MRPS24, RNF152, NLRC5, MTCL1, WASF3, GRIA4, ADRB2, RNF180, PIEZO2, KIF1A, LITAF, MAF, TGM3, ADGRB3, RNLS, ASB18, KCTD3, CRIPTO, TTLL9, RARB, DCAF1, TFAP2C, ADGRL2, LRFN2, SCEL, ACY3, CIMIP6, NLRX1, LARGE1, CXXC4, CACNA1H, SEC16B, CACNA2D1, PHACTR1, LRRC1, GABBR2, MAS1, CATSPERE, DIP2C, TNFRSF17, TXK, GOLGA8A, NOX4, CBLN2, TRABD2B, KIF2A, SULT1E1, NPS, PITPNC1, STK32C, TBL1X, LPAR3, DIAPH3, RFTN2, SPMIP9, GSG1L2, ENTREP2, VPS53, ITM2A, CACNA1E, SFTPA2, BANK1, CYTH4, ADAMTSL3, GADD45A, SOWAHD, TFDP3, RBFOX1, TRPC7, LDLRAD3, RFX6, KCTD8, FGR, CCDC163, HTRA1, SLC25A26, PROM2, OR8U3, KIZ, PTPRM, DIPK2A, MME, RAD51B, IGFBP1, ZNRF3, MEGF10, AGBL4, SMAD6, CALCB, ADAMTS13, BNIP3L, STPG2, PRDM16, RHCE, CYP2C18, ABLIM3, PCDHGA12, COX5B, FYN, GSTA4, SNX25, TSEN2, CDH23, CIROZ, THAP12, FAM240B, CMTM5, CARD14, CAVIN4, SOX5, RGS7, PTPRN2, NRG3, ADAMTS16, HACD1, ASB15, RYR2, SPATA13, LYZL1, PLXNA2, VGLL3, LRRC4C, PRKN, HYDIN, ARC, PSMG1, SSX1, KIAA1217, GSTP1, COL26A1, TMTC2, LZTS1, RGS22, MYO10, CPN1, DDC, PTPRZ1, SPINK2, CWC15, OR56A3, BPI, SLCO5A1, COBL, TMEM40, PPP1R3A, WDR25, ESRRB, PTPRF, RNF115, MYO18B, NNT, KLHL32, TASL, PRKD1, ZNF385C, SMAD2, PLEKHA1, ZXDA, TMEM132D, ARHGAP15, PLA2G5, DYM, ARHGEF28, JMJD6, CDH12, MATN4, DTNA, LOC102723475, SRGAP3, PGR, RAB3C, H2AC16, TSNARE1, BRWD3, SLIT2, KLHDC7B, GLDC, RAB38, PARVA, VSTM2A, PLXNA4, CMTM8, TFPI, TRHDE, TRMT9B, CHIA, ADAMTS5, ADH1B, MORN1, NWD1, VCAM1, CCR3, ARHGAP24, MYO16, NELL1, CDH18, LGSN, SATB1, NTNG1, FAM9C, IL1RAPL2, PPL, ZNF423, CCDC178, NXPH2, TAS2R1, CAMTA1, ACER2, MYORG, GLI2, LDOC1, RTL6, MARK1, TRIO, THNSL2, LRRC4B, COLEC12, CFAP92, TOX2, CAPN8, CNGB1, COL6A1, OSBPL10, SPRY2, CHD5, KIAA0408, ZWINT, DCDC2, CCNY, CUEDC1, RCC2, ATP9A, KLHL42, USP31, ANKRD30A, AKAP4, ADGRF5, PTP4A1, ALDH1L1, AHSP, GOLGA6C, EPS8, DNAH5, IGSF6, AGBL1, SLC4A7, CCDC196, EMB, NTRK3, GRIN2A, PEX5L, TACR3, MSR1, JAKMIP1, OSTF1, XPO1, GHITM, ANKMY1, CAPN13, CNOT6, PCSK5, TMEM121, TAFA5, CCDC6, GRIK2, OR11H1, HSD17B11, GRID1, NTM, CARD11, MDGA2, WDFY3, ESX1, RIGI, ASB8, MAFG, KCND2, ECEL1, METTL15, SGMS2, SLC30A8, MAGEB2, ZIC3, PLPPR1, BCHE, ASTN1, CARD18, NANOS1, JHY, VCX3B, SBF2, ADARB2, NTRK2, GABRG1, TRIOBP, UTS2, KRT32, H2BC8, CCER1, TMEM232, FCGBP, POTEB, ARHGAP32, LRRC36, MESP2, NCR2, CUX2, RASD2, CCND3, KCNH5, KIF16B, TENM3, MYH14, ASGR2, SH3GLB2, GHR, BCAR1, MYO1B, PAX7, FBRSL1, GULP1, FARP1, GSG1L, GREB1L, ASIC2, NTNG2, TMEM204, USH1G, CNIH3, VSX1, CNTNAP2, ZNF704, CYP17A1, USH2A, TMEM200C, SMCO4, KCNQ1, KLC4, SDK1, MROH5, RXRA, ALCAM, ADCYAP1R1, TSGA10, TASOR, RIT2, EPB41L1, CADPS2, SASH1, NAV2, MINK1, PDZD2, PIP5K1B, YES1, MAGEE1, TIAM1, CD28, MT1HL1, TNIP3, GPATCH2, TBL1XR1, ABAT, DACT1, NLRP11, SESN2, SPINK4, PRMT2IP, FLRT2, CA12, CEP126, RNF126, TP53AIP1, MPPED1, LINGO2, ATF7IP, ARSG, ATP2C2, PRR16, SCIN, RASSF1, DLG2, FAM180A, XRCC2, PLEKHG1, NDUFS4, ARNT2, CSTA, BNIP2, UBE2E2, VAV1, RUNX1T1, CADM2, ENPEP, CRLF1, TMEM182, DHRS2, TRIML2, ALG10, PFKL, UNC5B, VWA3B, PUM2, KRT25, KLHL2, LRP1B, RIMKLA, XKR4, SPATA6L, HMHB1, TPK1, GPR149, ANO9, CD300E, EFNB1, GNPDA2, GLB1L3, HSPG2, WWC1, CROCC2, SPZ1, TRAPPC9, CCDC144A, MSL3, CDH11, GDF2, TM4SF20, ZFHX3, PLEKHG4B, CSMD3, CLVS2, FAM174B, CAAP1, TXNL1, SBSN, MINDY3, FMN1, EML1, FRMD4B, PPFIA2, PPM1L, SLC35F3, PCDHGB1, TTC12, SETX, ERRFI1, PTPRS, EIF3H, KIAA1549L, MUC12, DOCK5, HS6ST2, ACSS3, MYRIP, DNMT3A, KCNMB4, ADAMTSL1, RNF150, MTMR7, CBR4, GJA1, STON1-GTF2A1L, SMOC2, XDH, ABHD5, MTMR1, ABCA1, AMOT, LARGE2, ABTB2, DUSP4, WDR72, FASLG, SPAM1, RRBP1, KCNS3, RASGEF1B, SH3KBP1, NYAP2, OSBPL11, TNK1, MRTFB, HPRT1, KCNMA1, ADCY1, SIGLEC11, ULK4, NRXN3, PLCB1, CBLIF, CDC14C, COL28A1, ISG20, UNCX, INHBA, TRIM64C, SEMA5B, SCAMP5, ADAMTS2, PLEKHH1, NEUROD4, KCTD15, SRC, PPP1R16B, SIMC1, AIRE, PRAP1, TPRG1, HNRNPD, KRTAP8-1, MOBP, DPT, FOXN3, MARS2, TENM2, PCNX2, PTPRJ, CD180, GGTLC1, PHACTR3, CDX4, KLHL36, SGCZ, SDHAF3, NOS1, LOX, LGALS3, CTNNA3, RNF213, KDM2B, GRPR, ANKRD44, ELK3, NCAM2, EMP1, ZSCAN25, CDH17, UNC5CL, OR11H12, CAMK2B, EYA1, LBH, KLHL31, STAC, KCNU1, ATP8A1, DNAH7, KCNJ15, WWC2, SNX19, ANGPT1, NRCAM, GJA5, DPP4, ARHGEF38, MBNL3, LRCH4, MEIS2, MYZAP, PHF24, ZNF521, PRMT8, AFF3, GMDS, SEMA6D, TRAK1, TRIM49C, BTBD3, PRELID2, GPBP1, MTA3, FTO, ARID5B, CYP2B6, CNTN3, SETD7, COL5A1, PCCA, SSX5, GLI3, OXCT1, EPHB2, CFAP61, PHLDA3, GRHL3, TMEM14C, OCM2, DOK6, GPR176, MAP4K4, SPATA31C2, DCAF6, FHL5, TMC1, GLYATL2, ALPK2, RALGAPA1, MCTS1, KCTD16, TRERF1, MAPK8IP3, SEL1L2, TACC2, POC5, GALNTL5, SHROOM4, PROM1, STK3, ZSWIM2, PRKG2, DCDC1, RAB11FIP4, PRSS38, SNAP91, SERPINB6, GRM7, RRAGC, GPR143, EDN3, MYO1D, MFHAS1, FAM13C, MICALL2, KLRG1, C4orf50, IL17REL, DENND2A, FAM50B, OR2M3, IL31RA, TACSTD2, RRAD, FOXD2, TCF4, CEP170B, ABO, COL23A1, RBM10, SEPTIN5, BPNT2, ZNF479, FHOD3, COL5A2, CPNE7, CD5L, TMEM8B, ATP8B4, NAALADL2, ADAMTS6, BCL2, EBF2, CEP164, DEPDC1, PDE1C, NAA30, DGKB, KCNH8, COL22A1, CREG2, CHD1, OAT, PROC, SPANXN4, TAF9B, ETS1, FOXJ3, SLC9C1, ALDH1A3, PRKCA, ABCG8, GPR158, PCDH10, COL27A1, MSI2, SLC24A4, CLDN10, CFAP161, IGSF10, CDH4, FUNDC1, BTRC, GPR55, DPP10, PDGFA, PLAGL1, FGGY, ATP8A2, THSD7B, MAP3K13, RIN3, KIRREL3, CLXN, MARCHF1, EHD2, TNKS, C1orf21, FZD2, GRM8, MARCHF11, KATNAL2, CCDC62, PRDM8, NDRG2, BOC, ZNF232, RGSL1, EFHD2, SMIM23, MAST4, RNF125, CDH8, CARD6, TINAGL1, SLC27A6, NPY1R, ZC3H7B, TMIGD1, CDC20B, CDH9, CRB1, IZUMO1R, NFATC2, BACH2, CD163, NOC4L, AKAP6, SPATA18, JAK2, FHL1, OTOL1, BNC1, TNNI3, EPHA3, WSCD2, KLF18, SEMA5A, ARHGAP17, VAMP7, DAAM2, SHISA9, FAM135B, PTPRD, RIMBP2, SHISA6, IRAK2, NPAS3, TOM1L1, HEYL, CNTNAP5, PPP6R3, FMN2, CACNA2D3, SND1, RYR3, TPD52L3, CD1A, ZMAT1, C6orf58, PBX3, OTOS, EPHB1, GCNT4, VNN1, COPRS, PPIF, CYTL1, KCNQ5, TAFA1, PNLIPRP2, MRGPRD, MATN3, ROR1, MAP2, MS4A8, CERKL, GAS7, TMPRSS15, STARD3, PALM2AKAP2, PTPN1, MEF2A, TTR, RHOJ, EBF4, SLC22A11, PLPP3, NXNL2, DPYSL2, TPGS1, CDH22, ILDR2, ZC3H18, UBE2NL, SEPTIN10, KCNV1, RPAP3, RPGRIP1, ZDHHC19, FHIT, LAMA1, SMS, MED4, PAPPA2, PNLIPRP3, MXRA8, MUSK, CHRNB4, DNAH9, PDZRN3, ASAP1, PRLHR, OMA1, SLITRK6, ROR2, FTCDNL1, MECOM, ADAMTS12, CWH43, YIPF7, GSE1, CCSER1, PMCH, EPDR1, HAAO, SACK1B, SRGAP1, FAM171B, DOK4, FGD3, STK39, TRPM2, CDHR3, PTPRG, ADRB3, RBFOX3, ITSN2, EEIG2, PDE9A, RAD23B, NEURL3, GET1-SH3BGR, CERS3, HOMER1, SHANK2, INSR, GHRHR, PDE4B, ARHGAP12, VAC14, RUFY1, MSH2, FZD7, IGSF5, TENM4, KCNA2, IGSF21, TMEM132C, ADCY2, VIT, OPTC, ACTL7B, NRK, DNAH2, MYO15A, POMP, SPATA31E1, HAPLN1, UNC93A, NFASC, PAX5, FIGNL2, DIAPH2, PPP4R2, PDE3A, RFTN1, AP1S1, MAD1L1, BLTP3A, PRDM9, XRCC4, NXPE2, PALS2, FAT4, NOL11, KLHL26, AK5, MSH4, NMU, NT5C1B, HDAC8, CHD7, NEK6, FRMD3, GABRG2, HTR2A, EPAS1, DMD, NFIB, ELMO1, NLGN1, MPZL3, BBS9, GYPC, APC2, MAGI2, KRT77, WNT4, CPAMD8, GATA4, MAPK10, MPO, HIVEP3, KCNB2, SUPT3H, SLC35D3, AUTS2, ADAMTS18, CDH19, HTR3A, ODAD2, GALNT8, ATP8B1, NLRP12, MAG, PKHD1, TUSC3, UNC80, NEDD4, UTS2R, FBH1, DPM1, EIF2S2, UBR4, SEPTIN6, PXT1, SCN3B, CACNG3, ITGAD, MARCO, GALNT15, SMIM41, OR4E2, ZNF577, COG6, EXOC4, SLC14A2, CNTNAP4, VCAN, TEAD2, MILR1, ANKRD62, NEGR1, N4BP2L2, DNAAF11, BCAS1, CCDC149, PDGFD, WDR64, TMEM51, ST18, SNTG1, TIMD4, PAPSS2, APP, SYT14, TVP23C-CDRT4, MCTP2, GRIA1, ARMCX2, ACVR2A, TRPS1, KCNAB1, LAMA3, SGIP1, CSRNP3, NOS2, HSPA12A, VAV2, SORCS2, GNAS, CCDC73, CWC22, IBA57, GCA, STT3B, BARX2, RPL28, KLHL25, CPLX1, RXFP1, RCAN2, COL4A6, CDCA4, MGAT4D, OR5AK2, SPPL2B, CLTCL1, RHPN2, PLCL2, RET, AHI1, PLAAT1, TMEM150B, GCNT3, NLRP8, PRIM2, CDHR2, DNAJC5, DNMT1, IRF4, NPBWR1, MTNR1B, ALPL, VPS13B, PAH, CUX1, IRS4, CPNE4, SYT9, LMO1, IL34, GRAMD1A, RAP1GAP2, PLCL1, CCDC8, ASS1, SDHA, ULK2, SIAH3, BCL11A, SHTN1, LPAR1, OR1M1, SCML2, CRMP1, SNX24, SPEG, ZNF462, PCDH7, OR4E1, LYG1, TMPRSS7, OR9Q1, IQSEC1, FMNL2, IL36G, RGL1, PTGIS, C7orf57, GPATCH2L, ADTRP, HHAT, FLT1, EYA2, DCHS2, NEURL1B, AR, ZRANB3, BTG4, EDAR, LAMC1, PTPRQ, PFKP, SPAG9, OPN3, RPS6KA2, SORBS2, POM121L12, CFHR4, AGT, ZNF732, MN1, MAT2B, ANO2, KRT71, CREB5, DDX60L, TPTE, TP63, B3GALNT2, POU2AF1, BIN1, PREX1, ARHGEF3, RBL2, FXYD6-FXYD2, PPP2R2C, PNMA8A, SORCS1, CDA, VTCN1, C9orf72, MAGEB16, SEMA3A, SLC45A1, GABRB2, FOXP4, FGD2, MS4A2, OR13F1, GPC5, CCSER2, COXFA4, IFT27, ANOS1, TMEM170B, KDM1B, DBH, TNRC6A, OR1C1, OR5D18, DAB1, SNX33, KHDRBS2, OR10G6, YTHDC2, SLC34A2, ROCK1, RRAGB, SYN2, ZNF608, DDX10, TNNI1, RAB37, CHD6, MIPOL1, FBXO4, NLRP3, MMS22L, OXR1, DMGDH, C8orf34, DCLK1, TRIM49B, PRRC2C, MRPS23, DCAF4L2, CXXC5, OPRM1, MAP10, NDST3, GRIK3, SMC1B, ACTA1, TEX11, CENPVL3, SEMA4F, CLMN, WNT5B, WDR88, PBX1, ARMC2, EPHX4, SPMIP3, ST6GALNAC5, GALNT17, CD8B2, SCN11A, HPSE2, IL2RA, ACBD6, CFAP54, CAPNS1, HECW2, KRT82, DBN1, FRMD4A, EGFLAM, SPINT4, C6orf89, KCNK9, STEAP4, ACSM3, DMRT2, MEGF6, NTRK1, IDS, HRH2, COL4A4, EIF2B2, ST14, SH3PXD2A, FOXD4L5, CACNA1A, UCP3, PCDH19, PKIB, SEMG1, CCAR2, KHDRBS3, ZAN, TCERG1, AFAP1L1, DOCK1, CENPF, NPNT, BTBD9, TNFSF4, CAMK1G, GABRA2, DPRX, OGFRL1, CFAP299, TMEM215, CACNA1C, ZCWPW2, DUSP10, THOC1, DISC1, SPATC1, SDK2, CALD1, VGLL4
